Paper: PMC13753672 (part 40 of 61)
Source: Rummagene, which extracts columns of genes from supplementary tables. Genes are given as human symbols even where the study used another organism, and not in the table's order.

Column: PTR-40-6154-s001.xlsx-Sheet1-Unnamed_126
Genes (1168): ARRDC3, CSPG5, BSCL2, APH1B, SPSB3, CYP27B1, MED4, CEBPZ, SLC25A51, VGF, TMEM101, SCNM1, TXNRD1, USP37, SLC15A4, STXBP2, AASDHPPT, M6PR, NRXN2, IL2RB, SLC35D1, CDR2L, DLGAP1, RBMX2, FCHSD1, CD320, EAF1, PTGS1, AZIN1, RELT, ABLIM2, CCDC77, LYAR, RWDD4, BCAR3, SLC30A1, INTS12, EDA2R, ATF1, ARHGAP4, IGHMBP2, TXNL1, NYX, SLC25A28, GSTA4, LIMK1, CCDC15, NPTXR, GARIN1A, MPV17L2, ZBTB10, PAK1IP1, CCDC136, SLC25A44, ZFAND2A, NUFIP2, PTP4A1, VMA12, TMEM248, STMN4, NAA15, TAF7, PMM1, PTPN22, REXO5, NCKIPSD, DCAF13, LIPG, CRELD2, TRIM39, DHX29, POLR2D, DMBT1, SERPINE1, ICMT, CD247, TBCB, SLC1A2, NR4A2, LPAR2, NR4A3, AMHR2, OTUD4, ARFGEF2, MFSD6, TGFB1, ALPI, ARHGEF4, CHUK, HSPH1, CDKN2AIP, PALS2, ABCE1, TXNIP, VOPP1, AGPAT5, MSS51, ARV1, TAPBPL, PHAF1, FAM199X, MUC13, GUK1, TRIM29, KLHL11, SNRPA1, GLRX5, TAP1, CRCP, LCOR, XPC, SLC11A1, HSPA4L, SRP68, STBD1, DCAF1, SLC19A2, IFI30, BTG3, CNBP, KANSL2, KLHL21, LSG1, FASTKD4, OLFM1, CILK1, DUSP1, NOLC1, CIART, TMEM158, TMEM50B, EIF2B3, TEDC2, ATP6V0A2, SCARB1, WNT9A, TMEM8B, SLC25A1, SLURP2, KRT6A, ZDHHC18, SLC29A2, SSTR5, ANGPTL2, SPTBN4, ALG3, MPHOSPH8, CNTD1, SEC22C, DCPH1, TMEFF1, DOK3, REPS1, RELL2, NAA50, TAMALIN, SLC43A2, ABCC4, NPHP4, RHBDD1, BAZ1A, TCIRG1, SHLD3, ABCG4, UNC45B, COX6A2, FTH1, MUC2, PIM3, ARL8A, ANKRD33B, SLC16A6, PLK3, SLC35F5, COPRS, ABCC2, GPC1, POGLUT2, TMEM132B, KPNA1, GCLC, BRME1, NAV2, ZFPM1, MRPS18B, SLC20A2, PLAUR, LIN9, PIKFYVE, CHST11, PLIN2, TCEANC, HSPD1, PGAM5, POLR2H, HINFP, DNAJB11, WDR75, DDX10, RBM38, TRMT61B, KIF2A, CAT, ATP6V0B, PRKAR1B, PISD, PITHD1, CRY1, NOS2, PSMD11, ARRDC2, MPHOSPH10, ARHGAP22, ZBTB44, GRK1, FAM219A, PHOSPHO1, DMKN, MX2, THUMPD1, ZBTB2, CCDC117, OSER1, TGDS, TIPARP, ITGA7, TCAIM, RHBDL1, SEC24A, SAC3D1, THSD1, NIBAN3, TNNT2, MIEN1, BCCIP, PIK3R3, ETFBKMT, UNG, MSANTD1, HDAC6, WDR62, ORC1, LONRF1, SLPI, PPP1R15A, HSPA14, HMGXB3, LGR6, KLF11, NFATC2IP, RRP9, PSMB9, PHKG1, IL17F, KRT5, PDLIM1, CNGA3, SPRR2D, P2RX7, NOL8, DUSP9, MMP10, GADD45B, HYOU1, TOM1, CHD7, ACOT13, ITGB7, H2BC12, GABARAPL1, HOMER1, NDC1, NGRN, KPNA6, COL11A2, PAQR7, FBXO30, TSPAN12, RHOBTB1, CLPTM1L, CELSR3, ELFN2, PIGM, MIEF1, WFS1, CD68, RGS9BP, RCC1, PSMD14, KLF10, EEF1AKMT3, PNPLA2, HTRA1, ZFP92, EFNA1, AFG2B, BCL2L15, PIP4K2A, TMED5, COL20A1, SP4, ELFN1, DHX30, UBXN4, NEURL3, PRICKLE4, SDCBP2, UBXN7, TRIT1, OLR1, RPA1, ATG12, MTFR1L, TMEM11, TRIM37, TALDO1, POLR2G, IWS1, NFYB, DNAJC3, NIM1K, HAPLN3, NIP7, SLC4A8, GLS2, CX3CR1, TNFRSF21, FAM53A, MTRR, OCIAD2, PSMD8, NPC1, PTAR1, UBE2J2, HRC, PLEKHA3, NGDN, MYO16, GTF2E1, SLC60A1, FAM219B, PRPF4, EEF1E1, PSMD7, GRIN3A, ABCB9, RITA1, CHD5, TPRKB, MED10, TRMT6, RUSC1, ARHGAP44, CDKL3, RPP40, SBK1, SLC41A1, PPAN, NPC1L1, NT5DC3, VPS37A, ABCF2, TOLLIP, UFSP1, BLVRB, FAM185A, TMEM278, ACOT8, RBM15, DGKE, LARP1B, CHRM1, PLB1, TLE1, NUP50, OIT3, PRG4, CYTH4, DND1, GPR137, GPRC5A, GSTA2, E4F1, ENTPD5, MARK4, SEC31B, TMEM87B, CCNO, SCARB2, INPP5A, GAN, NBL1, CFAP53, ANGEL1, RXRB, CARNMT1, SAP30, DUSP4, BRF2, BRD2, WFIKKN1, HSPA1B, DNAJB4, EIF4A3, GDF15, CDC34, GRAMD2B, ESD, DOT1L, GEMIN2, WWP1, TAF12, RNF25, CNDP2, CYSTM1, ARHGAP45, HMOX1, PRRG4, DCAF12, SMN1, RANGAP1, ZSWIM7, SLC25A16, CCNF, PRDX6, CDT1, ABCC1, TNFRSF10B, CLCN1, TAF13, DNMT3L, LRP8, ECSIT, B4GALT7, NKIRAS1, PDHB, GML, BRPF1, LRRC70, ENOPH1, FAM228B, NUFIP1, TNFRSF12A, FLVCR1, BAMBI, NAPB, RAE1, UBQLN1, PUS1, NUP62, TMEM192, ARMC7, NLRP3, GPN2, VWA1, UPK1A, LRRC47, GABPB1, FAM110C, MRPL43, GRHL2, MAK, DNAJB2, SGTB, APOH, CAGE1, RTN4IP1, PRKX, SOCS7, MREG, EFNB3, ZMYND12, CDNF, CYB5R1, APOE, AEN, TAF9, SRFBP1, LAYN, SH3TC1, VPS37B, ZFTRAF1, HYPK, MBOAT7, PRPS1, UBE2F, NASP, CLBA1, ERCC8, DENND5B, CCDC169, LSM11, ELK4, IL12RB1, DUSP2, NUP153, RASGEF1B, PPP1R3F, MAFG, TYMP, ADRM1, TMA16, QRSL1, SGF29, CACNB2, RASSF6, NUB1, TBX2, GPAT3, CCDC81, PROCA1, ATF3, NR1D1, RIOK3, GTPBP4, GTF2A1, RHPN2, TSHZ1, PDIA4, AMPD3, CDKN1A, RBM48, GSS, BPIFC, DUSP12, POMT2, USP31, SLC40A1, NOP16, CDH24, ARPC5L, RSPH10B, CRYAB, ATF6, DAPK1, ATG13, ZMYND19, SEMA7A, RMP64, METRNL, CRABP2, IER3, PGM3, HARBI1, ALKBH2, PSMD12, PPT2, GNG3, FRAT2, BAIAP2L1, PARVG, BPNT1, FAM241A, CEP85, ZFPL1, EEIG1, INTS2, GLUL, GNL3, CEP97, THUMPD3, LGALS8, HEATR1, SPIRE1, TRIM62, WDR93, CIAPIN1, GRHL1, PIM1, NOCT, VAT1, DNAAF5, API5, KLF5, SLC16A10, CEBPB, TIMM10, OSGIN1, PYGM, DMTN, GNPDA1, FABP4, NECTIN1, SLC39A7, DCUN1D4, MANF, MOCOS, CALR3, OTUD6B, GOLGA5, YOD1, GSTA5, PDE4D, TSKU, LRRC59, RNMT, SARAF, C1QBP, TTN, CEP43, NECAP1, SEMA4A, SLC27A3, HELB, PLLP, ZNHIT3, ZMAT3, MRPS31, UBC, KLHL15, SAMD8, MTTP, MYT1, RAP1GAP, AGO3, USB1, RSL1D1, HSPA1A, SBNO1, MCRS1, PCGF6, HGSNAT, SPIN4, UHMK1, CDK11B, TMEM38B, PI4K2B, PLA2G4B, MFAP3L, DNAAF2, ATP13A4, METTL16, SLC41A3, RSAD2, TESMIN, GNAL, CEP295NL, ARHGEF6, FTCD, RIBC1, FN3KRP, CDK2AP2, TMF1, RAMP3, RETREG2, EFR3B, BRIX1, FOSB, HEPHL1, DHRS3, ITPA, CYBRD1, SLC31A1, PTGES3, VWF, TMEM236, PIWIL2, ORC2, ZCCHC10, FZD3, HTR2A, FHDC1, GADD45A, TNS4, PLEKHG6, CRYBG3, SBK3, CNBD2, PARVB, ATG9B, ADSS1, AFG2A, SLC25A37, TAF4B, SDE2, OPRL1, SAXO4, SMG5, SPHK1, FNBP4, HSP90B1, CSF1R, TLCD2, CLDND1, GPANK1, YPEL5, OTOGL, ISLR2, MIPOL1, ZC3H10, UAP1, PRKRIP1, TINCR, RPN1, HCCS, FKBP11, SLC5A6, SRPRA, CSRNP1, UBE2T, SRMS, TOMM20, AHCYL2, CNTF, LSM12, TTLL7, EIF1AD, COX18, SS18L1, FOS, FGF21, ATP23, CEP85L, SEZ6L2, SLC17A9, PRUNE1, LRRFIP2, ARRDC4, JADE3, NCDN, EID3, ZWINT, CYP2U1, ARL5C, PWP1, TRIM45, DIP2B, SH2B2, ZBTB21, SEPTIN1, SMIM7, CYB561D1, BLOC1S2, SINHCAF, KRT14, RRN3, GSR, PRMT6, ZIK1, BCL7A, RNASEK, PGM2, FBXO36, TMEM39A, WNK3, GRAMD1C, RPAP2, UBAP1, ARL5B, GSTA3, ASGR1, CCNT1, FAM171B, STK35, STIP1, GCH1, ZXDA, KRR1, PWP2, MYH11, DDX31, ZFP36, ARL4C, WHAMM, GPR63, UBE2G2, CSTB, PLCXD2, FGF17, TREML4, COLEC11, AFG3L2, BATF3, SPRR1A, BLTP3A, KCTD13, LDLRAP1, HSD3B7, IL33R, SLC6A9, SUCO, NHLRC3, GCLM, MAPK6, FBXO33, PYCR3, SPTB, TNFRSF13C, CMTM6, FHIP1B, CACYBP, SIMC1, P2RY4, SLC19A1, GDPD1, CSF2, C2CD2, SMAD1, KLHL24, IL15RA, MAFK, PPP1R10, MAP3K2, PEDS1, CTDP1, DUSP16, LARP4, NECAB3, CADM4, CD274, PTGES, PDE12, RABGGTB, FYB1, ATP6V1A, DNAJC2, CYP26B1, CUTC, PROCR, NAA80, YKT6, LIG4, SLC39A6, PTGES2, MTA2, PLEKHS1, NOL6, SP1, INTS6L, NUBP2, FOSL1, SNUPN, EIF6, CYCS, CPOX, CCL28, DUSP3, ADPRM, TMEM179, TOGARAM1, TMEM97, CASZ1, MCRIP2, PRR18, NHLRC2, SLC4A7, STAC3, SAXO5, RXYLT1, KCNJ14, VRK2, SLC35E4, ADH1A, RNF183, NRCAM, CREG1, SLC17A5, ALPL, LTV1, ROGDI, KCNAB2, ALG1, HMGA1, SDF2L1, ZBTB11, PHOSPHO2, GLCCI1, HSPA4, NQO1, SPRYD7, DGKH, ABHD10, JAG2, USPL1, SNX30, ARL8B, GLA, RAB43, CDC42SE2, CCNE1, TXNDC11, RCC1L, GOLT1B, SARM1, ABI3, ITPRID2, ARIH2, FOXRED1, PLCD4, TXNRD3, SLC17A7, PLEKHH1, TMEM202, MLLT11, PRR7, TAF1D, TRIM36, PPARGC1B, FXR2, BNIPL, P2RY2, MTERF3, IDI2, FTL, NAT9, CGAS, PDIA5, HEXA, ORMDL3, NEK10, SGPL1, COQ10B, NOL10, FAIM, ALOXE3, FGD5, RAD1, RIOK2, GNAT2, NECTIN3, TEX2, PBX3, RPS6KA1, USP39, HSP90AA1, PPCS, CHRNB2, RANBP6, SLC26A6, ANGPTL6, ORAI1, LAPTM4B, MRPL16, AKIRIN1, ATP6V1B2, MED31, ATAD1, ZNRF2, FKBP5, IL11, ERBB3, SRXN1, TBC1D2, PDXP, SIL1, GTPBP1, IKZF4, ST6GALNAC4, SLC16A11, NPLOC4, PIP4K2C, PPFIA4, ANAPC7, ALYREF, DNAI2, OTUB1, TMEM201, RASSF5, TBKBP1, GRAMD2A, LIN54, SLCO4A1, DNHD1, CD300LB, ZSWIM1, SBDS, TMEM91, PRAM1, MCM8, RC3H2, REL, SERPINB2, PLAA, SLC35B1, TTL, MRPS10, LRRC8B, PEX11A, GSTA1, SLC48A1, WFDC3, PLET1, GRPEL1, RAB3B, HNRNPC, MDM2, SLC25A33, LZTS1, TUBB4A, DHPS, OSGIN2, DEDD2, UCHL5, ECM2, LEMD2, TIMM23, MAP3K20, AHSA1, SLC25A25, ZYG11B, CD300A, PVR, FERMT3, NFYA, MBNL3, SAR1B, ATP6V1H, NKAIN1, SLC2A1, FKBP4, TOB2, PTPN4, POR, EGR3, DNAJA4, SKIL, SLC6A8, ATP1B3, TRAPPC4, TRPC1, RAB20, TUT1, MEAK7, NR1D2, SQSTM1, TECTA, CBR3, UCK1, BBS5, OPN3, MCM2, C2CD2L, GPR137B, DNAJB9, CDCA7, ADGRB2, FGFR3, PREPL, CCDC59, MYO19, UTP18, FOXN3, CALR, ZBED5, SLC25A32, LSM3, CEP76, UPP1, TAGAP, HYAL1, IFRD1, PLEKHF2, WDR5, CLK3, LDLRAD3, CPN1, GK5, RSKR, SNRNP48, SLC16A1, GET3, SYT7, PGAM2, PRSS16, ICA1, HSPB1, IPO7, RAB5IF, YRDC, NEU1, MIEF2, SMG8, DNAJB1, PNO1, DDIT4, PSMD3, PSMD5, MAFF, ERO1B, AGER, CITED1, ATP2A2, KCNIP2, ACBD3, ERMAP, UBE2O, NHP2, NDUFAF4, SIN3A, RWDD2A, ABCB6, GPR180, DDX24, IL1A, MEF2B, IGSF8, SURF6, HSPE1, NUDT8, SWSAP1, AOC2, SMIM26, GOT1, NLRX1, RNF43, TMC8, IPMK, RASAL2, GP1BA, SLC20A1, CIB1, SDHAF1, FBXL12, KRT16, B3GNT6, ESAM, BYSL, WBP11, SLC39A10, EIF4E, SLC3A2, MYD88, GPRIN2, TMX4, PDCD2L, RFLNB, CHML, RNF19B, DUSP10, RDH13, HPX, NCKAP1L, RET, ACKR5, TNFRSF4, CCR7, PTGS2, ITGB2, RHEBL1, ELOVL5, NMT1, SIGLEC1, SLC25A30, RRM2B, SIX4, PRMT7, KRT84, KLHDC4, HMGCL, NR2C2AP, PLA2G4A, SLC5A3, QTRT2, NAV3, DGAT2, MYO1F, HSPA5, KLC2, TOR2A, CELSR1, ACSBG1, PDIA6, REPIN1, HAGH, PITPNC1, IRX2, FNIP2, NCBP3

Column: PTR-40-6154-s001.xlsx-Sheet1-Unnamed_127
Genes (1904): ANGPTL4, WNT10B, P4HA3, TBX15, ECE2, RASA3, MYL6, ANTXR2, FOXS1, HACL1, CRYZL1, SERPING1, GANC, PCDHGB6, BCKDK, TBC1D19, ARHGAP18, DHCR24, ZCCHC24, PGAP6, SFT2D2, CNGA2, OGN, SLC3A1, PRR5L, TMEM119, THY1, SPOCD1, DOCK7, PRICKLE1, TIMP3, CKAP2L, SACK1D, ABHD18, TLN2, PLP1, WDR72, PTPRF, THPO, FBXO5, CPED1, SHROOM3, SFXN2, EPB41L4B, ATP1B1, MINDY2, CCDC89, NR2F2, RND3, PYROXD2, FUZ, FN1, TPM4, APLN, DDO, RNASE10, COPZ2, ARSB, PTOV1, ZYX, EGFL7, KLHDC8B, AIF1, NHERF1, ARHGEF19, CAPN5, ANKRD44, TNFAIP3, SSC5D, COMMD10, PLA2G7, ZNF219, FNDC1, EPB41L2, TTC38, CFAP119, CCND1, SH2D3C, PCDHGA10, FHL1, CAPS2, NHSL2, RIDA, C2CD5, SYNPO2, GPRIN3, SMIM40, PRICKLE2, ENPP3, PLSCR2, DNM3, TST, TNFAIP6, HEY1, AGAP2, PRKCA, CAND2, DAGLB, ASB13, ZNF431, RAET1E, MT-ND3, CEP89, LPCAT2, SELENOM, CDCA3, STARD13, APP, COL8A1, LRP1, PLPP3, TCF7L1, PLK1, S100A11, RAPGEF3, FNDC7, KPNA2, TMEM175, NMRAL1, FAT4, ACYP2, ECHDC3, HES6, HDHD3, SH3BGRL, GNG11, FLT3LG, APMAP, TCEA3, RBMS3, CDC42EP3, TPMT, AJM1, RPS6KA2, RASL12, ZHX1, KISS1R, SFRP2, PACS2, TCP11L1, AOC3, VAPB, MEDAG, TGFB1I1, PRX, NOTCH3, SELENOW, BBS9, RAB3IL1, HOXA2, AP4S1, ZBTB7C, SAMD10, AP1S2, FHL3, DGKI, ACTG2, TLR3, CREB5, YWHAB, BAALC, THSD7A, ABHD1, BBS1, KLF3, THBS1, MLLT1, PODNL1, CYP2S1, VLDLR, SRI, LRP5, SLC25A10, PFKFB2, MTCH1, SORT1, LRRK2, RHOU, NEDD9, SLC25A45, PKNOX2, ARHGAP24, TFAP2A, CDH2, CACNA1A, ACADM, RDH10, DIAPH3, GNG12, TFPI, CD46, OXCT1, SCN10A, CAMK1D, MEGF6, GPER1, S100A16, RGS11, CD93, CDHR1, GRB14, SLC12A2, GULP1, RFTN2, GTF2IRD2, SELENOP, SNED1, DLC1, DZANK1, RTL1, MEIOB, KAT2B, EME2, CYP39A1, GPC3, GM2A, KNTC1, H2BC9, PARM1, IL6ST, CXCL12, VAV3, INPP5B, C3, F3, ZNF235, GAS2, NR3C2, MTERF2, CTDSP1, POSTN, FKBP8, NHS, DNASE1L1, EDN1, CACNA1C, GJB5, WT1, APLP2, NNMT, PLD1, UPP2, AHDC1, RIN3, EPHA4, SEC16B, CARMIL2, DOCK1, WNT4, EVC, PPL, PLSCR1, KIFC1, EEIG2, ADAMTS14, LIMS2, GYPC, PGBD1, MRAS, SCRN1, CCNB1, SLC22A15, TMEM191C, CLMP, MT-ND2, SENP7, SNX25, FCRLB, RECK, DNAJC28, ABHD14B, ANPEP, PCBD2, AGT, GAMT, CSAD, SHANK2, CDC25C, CALCRL, FSD1, SAMD12, STXBP4, ANAPC13, BABAM1, CBLN3, ALPK1, TGFB3, SH3RF3, EGR2, TROAP, MYLK, LMO4, TTC32, AFF3, HP, HERC3, KIF5A, DPYSL3, GPR17, PCDHGA12, VCL, LEKR1, ENO1, PDGFRL, H4C11, TK1, INVS, DPEP2, CORO2B, HEXIM1, LBH, ALDH4A1, TCN2, VTCN1, NTRK3, KIF20B, PIEZO2, ATP7B, KYAT3, SGCD, HOXD4, NUF2, C4B, TMEM223, DTNA, CCDC184, KRT83, RBM20, OXR1, NIBAN1, PCYOX1L, ITPR1, PIPOX, SPP1, ARAF, SLC29A1, NGLY1, TTC28, EID1, PCDHGA3, ERCC6L2, TMEM62, PFKL, AACS, DHRS4, PIK3C2B, LRRC14B, IGSF3, GASK1A, GPR75, NOD1, CDON, DDR1, UHRF1, NEDD4, TNRC18, ITGA11, HIPK4, RGS20, NDUFV3, NAB2, M1AP, GMDS, TENM4, RASGRP3, FADS3, CCDC92B, H3-5, COLQ, TMEM260, SETBP1, MAPDA, SLC25A4, MAPK11, TEAD1, GFRA1, YDJC, DLK1, HASPIN, ATP8B4, DPEP1, METTL17, FLNA, DBNDD2, ZFP41, VDR, SVEP1, TRABD2B, PPP2R3A, CENPE, CHD1L, EHF, STK40, ARHGAP31, OSR1, SPPL2B, SAPCD2, WDR1, CCDC85C, PARP3, LYRM2, PTGER4, NDRG1, EIF4G3, TYMS, JADE1, GBP4, FBXL22, PTPN6, CAV1, STYK1, TLR7, FADS1, PLAC8, ARHGEF25, GET1, CXCL17, TCF4, SMIM1, ZBTB45, STX11, CGN, IFITM1, NFAT5, MRGPRF, GPR149, FRAS1, JAM2, EBF3, NUAK1, APOBR, MECOM, AHNAK2, RTL8C, PLA1A, REXO2, MYOF, IGLON5, GPR153, PPARGC1A, AGPAT3, OGT, FXYD3, FANCI, ADGRD1, ARHGAP23, WDR31, CBX7, GPR146, PRXL2C, NCALD, PRICKLE3, DNASE1, NMNAT3, PIH1D1, VPS53, LSS, GLI2, HS6ST1, FAM124A, SLC4A4, ADAMTS7, COL16A1, SAMD11, GCHFR, SMARCA2, TNFSF13, ANKRD42, RAB3D, CALML4, GREM2, PRKG2, PAPPA2, NHSL1, TMEM14A, KIF11, PPT1, RAB13, ITGA1, ADAMTS10, PCOLCE, RNF207, GNAO1, DENND2D, LTBP2, CFAP251, CTXN1, INAVA, KRT15, WDR5B, FARP1, GNGT2, ADAM33, ARAP1, PCDHGA6, CELA3B, NPEPL1, SIRT5, GLIPR1, FAM117A, SEPTIN4, ARSJ, SMIM10L1, PCYT2, PHYHD1, RTL8B, PTGIS, DPY19L3, ZAN, SCUBE3, PRR33, AKAP13, APBA1, S100A13, IKZF2, APOL6, SCN2A, PIGBOS1, SPN, ZC2HC1C, TGFA, DRAXIN, JAK3, LURAP1L, VGLL3, DDX17, ANXA9, PI15, RNASEL, ISM1, UQCR11, AKR1B10, SLC9A9, MSI2, CRIP1, GPHA2, DIAPH2, CENPF, ACTG1, RUNX1T1, CCL20, RAB27B, MAMDC2, FILIP1L, FRMD4A, SKI, SPRY1, ARHGAP26, LOXL3, FKRP, PLEKHH2, CHN2, WNT6, KCTD14, TGFBR2, CCDC9B, CTSH, CDCA2, LRRC45, DAAM2, PPP1R3E, WDR6, TTC8, PDE4B, CLDN15, MAPT, CCBE1, TMEM218, NOX4, KIF6, CR1L, RARRES2, CNTNAP1, ANGPT1, DHX9, COXFA4L2, ADAM12, RBP2, CCN5, S1PR1, MSLN, NR1D1, GRK4, TEAD3, NAB1, DCXR, ABCA1, DISP2, C1RL, TMEM204, PTGFRN, COL6A3, SLC7A3, BICC1, RUFY1, HRCT1, PCDHB4, ARHGEF17, PEAR1, AURKA, DEPP1, PCDHB10, VWA5A, NIPSNAP1, ESYT2, CD33, IFT122, BPHL, PCDHGA4, MMP28, SMOC2, NOG, PIGP, BNC2, TSC2, ARHGEF10, NOTCH1, JDP2, ARHGAP29, GFRA2, PRELID2, PDE1C, AP1G2, OPLAH, ALDH3A1, CYFIP2, STK38, LRBA, ADGRE5, TRPV2, COL3A1, GXYLT2, STMN1, PIGB, ACP2, ZFPM2, UACA, GLB1L, EMC9, CELF2, MAP4K1, ACOT11, HTRA3, MZF1, TRIB2, SETMAR, LAMB2, ACTN3, RASSF2, PAX8, BCL11B, SPATA24, HAGHL, INHBA, ADGRG6, JPT1, FAR1, PCDHGA2, VEGFC, COLEC12, SLIT3, TPK1, HGF, MMAB, PPA2, CLEC11A, PRELP, RGMA, CCDC22, KPTN, OSMR, BIRC5, UTRN, CCL11, YIPF2, TBC1D10C, ADRA1D, AOC1, CXXC4, KIF23, TM4SF1, GSAP, FAM20A, PPP1R1B, CABYR, KNSTRN, MYLIP, SH3TC2, ITPK1, HTRA4, ACAT1, STARD10, IL10RB, GLDC, ROR1, DECR2, RHOJ, BCO2, TMEM160, KCTD21, MAN2B2, MATN2, ANKRD55, NOTCH2, TRAF1, SEMA3F, MARCKS, CYGB, LAMA4, ALOX5AP, MYCL, SVIL, GHR, COMP, TLR2, SUSD2, PARPBP, DBT, HMMR, DENND1A, SCP2, ARHGEF40, IRS1, GLIS2, FSTL1, RAPGEF5, SNAI2, P2RX1, KIF20A, MKI67, NDN, ZNF296, IDH2, PLCB1, GPX7, GARIN1B, SFXN3, HNRNPA2B1, NFIX, ADAMTS6, PROB1, CDKN2B, CLDN9, DCHS1, H2AX, RUBCNL, LOX, SHLD1, PHKA2, FADD, MPDZ, GAS6, UBTD2, DNAAF3, RNASE4, SCARA5, CIT, MXD3, MRTFA, ADAMTS15, CMPK2, TMEM42, PDZRN3, FBLIM1, SARDH, SERTAD4, POLA1, BMF, CEP41, FANCD2, IZUMO4, CXCL5, KIF15, MCCC2, SRGAP3, DCLK1, OAZ3, NNT, MAP2K6, MT-ND1, PGGHG, GATB, PREX2, DEPDC1, ANLN, SPNS3, CYB5R5, F11R, PCDHB9, BORCS7, MEIS2, MSRB2, SH3GLB2, COL11A1, CPE, MT-ND5, TMEM176A, CTDSP2, FAS, KIF26B, ISLR, PAWR, PRRX1, LCTL, ADAM9, FAM229B, FERMT2, KIF13B, AXL, MAMDC4, IGF2, AP3M2, SH3PXD2B, PIK3R1, ACAD10, TNFRSF18, BCL2, NEGR1, TRPV1, ALDH3B2, EFEMP2, SRR, IL1RN, PMP22, MARK1, TUBD1, ABCD1, SGSH, EYA1, CEP112, RPGR, MTSS1, ALG8, FNDC10, PARVA, METAP1D, COL4A6, TMEM86A, PTGR2, IFT43, TIPE1, CLDN2, HEXIM2, S100A7A, NYNRIN, MGST3, CLIP4, ARNT2, TRIB1, RGS5, COX20, CELF5, TM6SF1, SCN7A, EML1, SMARCA1, KCNN3, RORC, ATP13A2, ENDOD1, SLC35D4, PNLDC1, NR2F6, WDR35, CYB561, ANKRD13D, KALRN, KRCC1, NCKAP5L, LGI4, MMP8, BCAT2, FANCF, PDRG1, AMOTL2, SDCCAG8, TLE5, F8, CHRD, NCKAP5, ZFP90, KIF2C, AKAP12, COL27A1, NRGN, CST3, GALNT4, ZKSCAN4, PIANP, CLCA2, GSN, UBA7, GALK2, P2RX3, MCAM, FGFR2, CD34, FLOT1, CCPG1, GGN, PLSCR4, LRRC17, ZSCAN30, PTPN13, ANGPT4, SMARCC2, FMOD, TCF19, ALDH16A1, STC1, MRPS21, FZD1, KCNJ15, MOB3A, SNX18, PCDHB13, SRPX2, ZSCAN22, COA4, UBE2C, SZT2, PPM1E, UPK3BL1, SLC44A1, ULBP1, IRAG1, DYNC2LI1, NPFF, FMO5, H2BC6, ZC3H12A, S100A10, FMN1, OLFML3, SELENOF, GRIA1, CNN2, PI16, PLAU, SDHAF4, PTGFR, UGT1A1, PKIA, INKA2, HSD17B11, MYL9, NCBP2, CDH13, MKKS, CDKL5, RFX2, B3GLCT, ZMYND15, DLX4, SEMA3B, TUBA1A, E2F8, EVA1B, ASAP1, TIMP2, CAPN6, RAB29, CDK5, LRRC4C, KIF18B, RAC3, P3H3, LDHA, CDK14, ADAMTS1, NREP, KLHL33, PLK2, ARHGEF39, CCL17, CAVIN1, NR1H3, EMILIN1, HSPG2, GPSM3, MSH5, SCARA3, ALDH1L2, GNA14, SMARCD3, H3C14, MTUS1, RHOB, CCDC122, TEKT2, DYSF, ESR2, CCL7, MPEG1, ADAMTS4, EPHB6, CD82, PDGFRA, LACC1, E2F2, CD38, CYP11B1, NOL4L, GTF2I, FAM13C, XTBD1, RASL11B, LRP2BP, CTNND1, MLH3, CCL2, YEATS2, ABLIM1, NEXN, VAMP5, OS9, DRC2, OMD, NUAK2, DPP8, CCDC148, PSD4, S100A4, ID4, TEP1, SLC10A6, SP100, SPATA2L, PAXX, THBD, MACF1, SSBP2, ADAMTSL2, SH3BP4, CCDC17, PPP4R1, ENOX1, PCDHB14, HDAC1, PET100, EPB41L4A, FAM135B, METTL26, MYL12B, LOXL4, SERPINB8, SLC5A9, SAMD9L, SH3RF2, SH3D19, CASP14, SKA2, F5, LMNB1, CDC42EP1, KANK3, BIRC3, FAM169A, TBXA2R, CPEB2, CEACAM1, GNG2, ASPA, NRBP2, MGP, MICAL1, APOD, VIM, AP3S1, PFKP, PTGES3L, PLXNA4, PDE8A, EGLN3, SPIB, IFT74, BBS10, S100A1, NPR3, BST1, CEBPD, TSC22D1, CERS4, NXF3, RAB6B, GALNT15, ABCG2, MVK, SLC16A4, CAVIN3, MXRA8, RBKS, SOAT2, PLAC1, CHST3, IRF3, PLEKHG2, TICRR, EXOC8, CCN4, NDUFS4, KANSL1L, ZFTA, SYNE1, VPS35L, GAPDH, FAH, ANXA6, PTS, TRPM6, ABCA9, MMACHC, SLC24A5, AEBP1, GJC2, ADCY1, EPHX2, AHNAK, EML6, HEG1, ZFP14, ATP6V0A4, TPM1, SYNC, LY6S, TBC1D32, EBF1, SYNPO, DUSP23, HDAC11, RUSF1, PIMREG, VNN1, IFITM2, DHTKD1, INHBB, PLPP1, PID1, CFAP210, BCOR, IFT38, TUBA1B, FAM221A, MCEE, EPOR, MMP9, IL6R, H1-3, PWWP3B, SLC8A3, STX1B, BTBD9, MLPH, LNX1, SLC25A23, ITGB4, EPHB3, TBC1D9, TRO, ANKS6, IFT22, HOXD3, CEMIP, ASAH1, NSDHL, OPHN1, TUSC1, ARHGAP20, PDP1, RASSF4, LGALS9, CYP4B1, GALNT9, MSRB3, SLIT2, KIF22, MDFI, S100A6, PAFAH1B3, SSBP4, EEF2K, PRCD, GDPD2, CSRP1, EGR1, CENPB, MPND, COL4A2, DRAM1, DCLK2, HACD4, DDT, CPQ, GPSM2, ADAMTS12, ZKSCAN2, NCAPH, PIGH, MFAP5, CD302, ATPSCKMT, SHPK, AKAP6, CLIP3, SEMA4G, FHL2, TNFSF12, IFT81, LVRN, MAGI1, H2AC6, SPATA33, TSPYL4, PLEKHA4, SDSL, CRYBG1, ZC4H2, MORN2, MAP3K14, JADE2, PCDHB16, ZBTB16, ENO3, TANC2, SOX9, NME3, HMGN3, ASPN, SIK1, TUBB6, TBC1D25, NME4, XKR5, ADHFE1, DCN, GRAMD4, ECSCR, GLI3, RGL1, FAT2, SPON2, ACTN1, BORCS8, ZC2HC1A, KAZALD1, HHAT, PRSS23, TLE2, RBP1, KLF13, TM7SF2, TRIM59, ALG14, ADAM23, FLT1, PCDHB12, EDNRA, LDHB, LPAR4, ENO2, SPC24, COG7, FAM162A, GP1BB, FSCN1, IFT80, KLC3, TNIP1, SSH2, TMEM44, PBXIP1, MARCHF9, LDB3, ANKLE1, HMGCS2, SERP2, RTL8A, ARMC2, OCRL, IGSF9, PHACTR1, CDKL2, AHR, MSRA, EHD2, CDH17, IDI1, DCHS2, SORCS1, TRIL, TUBB2B, P2RX6, MN1, XK, HSF2BP, LIMD2, DCTN1, MXD4, CCNA2, KIDINS220, SNX32, SPATA1, CHST12, TEX9, NUSAP1, MAN1C1, TNMD, PRUNE2, VEPH1, GRPR, RAB36, HSD17B14, ANXA2, TRAF3IP3, WLS, OBSL1, GGCX, STON1, IQANK1, NPY1R, COL5A2, SAMD5, IL18, TPCN2, CLN3, WNT5A, DPT, OSCP1, UQCC5, ARL14EPL, MAPK3, SORBS2, TRMU, CDH11, CLVS1, COL1A2, SCFD2, KLF2, WARS2, PCDHA3, YPEL4, PPP1R3C, VSIG10L, SSC4D, MTURN, PCLAF, PPP1R3B, RGS4, PRKAG3, TMSB10, LRRC55, ZFHX4, AKAP11, WDR13, JMJD8, CPLX2, BICRA, MAML2, ADAMTS9, MYADM, ITGBL1, SRRT, SEMA3C, KIF14, CCDC62, TTC13, BLOC1S1, TSGA10, GNG7, PEX7, CYREN, SOCS5, COQ4, CFB, CPT1B, CCDC152, ITGB3BP, VCAM1, GNAI2, KLHDC8A, CD53, FST, RPGRIP1L, CDKN2C, OSGEP, SPTBN1, PCDHGA9, XPNPEP2, PLIN4, COL17A1, PCCB, TRPV3, BNC1, CITED2, CHMP6, CSGALNACT1, NCAM1, FER1L6, CAV2, SDC2, COL6A1, TYW2, GDPD3, NPAS3, TENT5B, RAB30, PPP1R21, TKFC, MTHFR, KRT13, NFKBIE, SH3BP5, COL28A1, SFXN4, GIPC3, CLEC2D, KRT19, FHIP1A, ARHGEF15, GGH, ETV1, RIN2, SMIM19, TMEM98, GDAP1L1, DNM1, COL4A5, HAPLN4, DGKA, TNS3, SYT13, ARHGEF28, PILRA, SLC25A24, KLF6, TOR4A, ENPP5, IFITM3, NPNT, SERPINE2, GPC4, PLEKHA6, WDPCP, CELF3, PRDM11, ARHGAP19, ILK, ALDH3B1, ZZEF1, SLC39A13, ZMYM3, HDAC10, IL1R1, RNPEPL1, BAHCC1, DUSP8, PLXNA3, CDKN3, NFYC, KCTD17, BMAL1, PCYT1B, STAP2, RNF225, NDRG3, ULK4, IGF1, FNDC3B, ACACA, EBF2, LMNA, FGD3, TGFBI, HSD11B1, CASP4, RTL5, NIPSNAP2, HSPA12B, ECHDC1, ZFP62, PAK1, KLF12, COL1A1, ZBTB8A, SOD3, WWP2, GLRX, HINT2, IGFBP4, IKBIP, FAM107A, UBD, SNX24, RGS2, ME3, CRYL1, PNMA1, RAB40B, FAM20C, ADAMTS5, RRAD, MASP1, PDK1, FBLN5, CHST15, NEK3, EHD3, TIAM2, PDE5A, LY6E, NTN3, S1PR3, SRSF6, GALNT18, MYL4, ABCB8, MMP19, MID1, SPARCL1, DSTN, MCCC1, THRB, ABI3BP, CISH, RNF144A, SLC46A3, RACGAP1, LMOD1, SLC15A3, CHPT1, DLGAP2, GBGT1, MEIS1, BDH2, SPG7, ASPM, CP, VEGFD, NEIL3, TRIM8, TMEM45A, HOXD8, WDR19, PLCB4, MMUT, REP15, SMCO3, CLDN19, RNFT2, DHRS9, PDE8B, MAGI3, NWD1, KIZ, SSBP3, SPNS2, PTX3, METTL27, UPK3B, ELAVL2, AICDA, AKNAD1, H2AC25, SLAMF8, ECT2, CDSN, CD99L2, TRPS1, PAPPA, TCAF2, GALK1, CCDC8, BCKDHB, TPI1, LRRC46, FAM43A, CTNNAL1, DIPK1A, PLGRKT, GJA5, GAS7, TRIQK, PBX1, CCN1, TMEM176B, SAMHD1, BCL9L, TRMT2B, BMPER, ACTB, SLA2, KIF4A, PPEF1, PRR22, ANKRD37, RPS6KB1, MBLAC2, CDK10, LGALS2, TTC14, NMI, THAP6, DST, GPR88, JRK, VCAN, EXOC3L4, SHANK1, COL6A2, NIPAL3, ADGRA2, CC2D2A, FBXO24, CYP7B1, LFNG, CLMN, KRABD3, ATG10, CENPP, RERG, PABIR1, GPS2, SNAPC5, THBS2, BNIP3, GCAT, JUP, CAMK1, RAB37, MYO7A, DOCK4, CD248, MAP4K3, CD24, GJB4, ADA, SLC1A3, ATF5, PCDH19, TCP11L2, MAGED2, PCDHB15, PPBP, B9D1, FBXO31, PYGO1, PDLIM2, LGALS3BP, VEGFB, CEP128, ARSK, RNLS, MGST1, H3C15, GPR162, EME1, ANKRD1, GPR135, TDRKH, FZD2, LIFR, ROPN1L, PHETA2, CDC20, KANK1, PCK2, CUEDC2, PIF1, OPN1SW, ABCC3, SPRED3, TRIM43B, ANXA1, FXYD1, STING1, KIFC3, ATG16L2, SULF2, TRERF1, TWIST2, KNL1, AK3, SNN, EML2, KLF4, CELA1, PTN, PCDHGA1, FAM168A, SESN3, SPTAN1, TEC, GPX1, H1-0, ABCD2, NUP85, PHYHIPL, STEAP4, TICAM1, TLN1, MICALL2, PCDHGB2, MR1, APC2, GPR85, LSP1, CX3CL1, PCDHB8, GLT8D2, NFIA, RAB32, PELI2, BRCA2, CASP12, PTMS, FER, EFCAB3, EFNB2, CXCL1, PLXNB1, MYO18A, SCRN2, SYNM, ADK, ACY3, LMTK3, LCA5L, OSTN, B3GALT6, COL12A1, MAPK8IP1, RIPPLY1, SERPINF1, ACADSB, RYR1, DOCK11, TBCC, CAVIN2, CUBN, PLEC, LXN, PLTP, TNS2, PKD2, ZRANB3, DNAJC22, EPAS1, CCL5, PDGFB, SLX4IP, EXOC7, PAPOLB, ARRB1, SOX5, CCDC171, USP11, CCDC80, CLYBL, DNAJC30, GSDMD, APOBEC1, CCND3, SORBS3, SPARC, TTC3, VGLL4, CCDC39, LTO1, ADD1, CEP131, LBP, PROS1, PLEKHF1, RALGDS, SGK1, NEK8, MTHFSD, DACH2, GPR39, CAPNS2, VILL, PROKR1, GSTT1, GGT6, FLRT2, MRC2, CCNB2, CENPA, RTN4RL2, OLFML2B, COL6A5, MAF, ZFHX2, PKN1, MAN2A1, TLR4, RSU1, YPEL1, CYP1B1, PTCH2, ITPKB, FBN1, ADARB1, H1-2, SEPTIN11, RAB7B, IL34, MUSTN1, KATNAL2, SUSD1, ZBP1, HIC1, TLR1, MAPKAPK3, SEPTIN8, LRRC75A, PRC1, ITM2B, PGAP1, CDC42EP2, ANKRD16, KRT7, ARHGDIB, CHTF18, SAT2, CROCC2, ACADVL, GRAMD1B, FGF23, TSPAN32, CYB561D2, GPR176, SEC16A, PROX2, SH3KBP1, CHRNB1, ARHGEF3, ADRA2A, LEPROT, ACTA2, SIAE, FOXRED2, IQGAP3, ARHGAP28, EMP3, LMO7, MSMO1, FOXM1, GPC6, RMI2, PTK2B, S100G, KIRREL3, CYB5R3, PON2, TSPAN2, GAS1, NUP210L, MFAP4, ZFP3, RGS8, EGLN1, PNRC1, CARD6, NAALAD2, INPP5E, GEN1, PKP2, TFCP2L1, MRGPRD, SNCG, HSPA2, TNR, SPACA6, IL1RAP, CACNA1G, CHD3, AP5B1, IGFBP6, LLGL2, ZBTB4, CCDC28B, STARD9, MYOM1, PALLD, IKBKE, NFATC2, AQP3, AMIGO2, FANCA, FOXD2, LDHD, GGACT, CCDC167, SAMD14, ANKRD35, DLGAP5, GREM1, GDPD5, FBLN1, ATP2A3, C1QTNF5, UNC13B, PCDHB5

Column: PTR-40-6154-s001.xlsx-Sheet1-Unnamed_128
Genes (417): PTGS2, HSPB2, THRB, SSTR5, SORD, FER1L6, SAMD10, RGS4, CD68, PITPNM2, IRF5, SPRR2D, CBR1, GLUL, ADCY7, PEX11A, NQO1, TESMIN, MEF2B, CCR7, GNGT2, GLRB, MARCHF10, BPGM, DEPDC7, PRKAR1B, KCNAB2, ARHGEF4, FABP4, ALPL, CYP46A1, IL17F, PHLDA1, ITIH4, IL27RA, CFAP161, FBXO32, MBP, ACKR5, TOGARAM2, SNCG, LGR6, RNF183, DMTN, NIM1K, GATA2, ATP8B3, SDCBP2, ABLIM2, GPR137B, MAB21L3, SEMA4A, ENTPD5, SPAG4, KRT17, CEBPB, DEPTOR, ACOT13, TGM3, GSTA5, OVGP1, GPC1, ANGPT2, SNTA1, EEIG1, NXPE2, GP1BA, PROCR, PDE1B, HMOX1, BDKRB1, TTN, DENND5B, NR1D1, MORN1, CPT1A, P2RY2, SLC15A3, LAYN, CALR3, MMP3, NLRC3, DMKN, PRICKLE4, ANGPTL4, CDK5R1, PLET1, SLCO2A1, TXNIP, ADH7, KRT14, CCNO, CSF1R, CHST15, NOS2, ABCC4, TRPM3, HSPA4L, SLC66A1, GDNF, CDH23, GRAP, GSTA3, LEPR, VMP1, ABHD4, CASTOR2, CDA, KLHL33, SLCO4A1, CTSW, ERO1B, C1QTNF1, TMEM278, TNNT2, CREG1, CD300LB, TMEM229B, LRRC14B, VSIR, KLF9, VGF, UPP1, BDKRB2, ETFBKMT, NRN1, GCNT4, SRCIN1, VWF, HRCT1, DUSP9, TLR7, TBKBP1, CYTH4, OTOGL, RASSF6, TUBB4A, MACROD1, SLC39A4, IKBKG, MCF2L, PTPRN, ERC2, ASTN2, PKN3, TRIM43, GIPC2, DIRAS2, GDPD1, PRG4, MFSD6, TLCD2, KLHL21, HMGA1, PRRG4, KRT86, MFAP3L, DIPK1C, IL12RB1, PDE2A, PTGS1, CRABP2, SPSB1, SLC6A7, NAV3, VNN1, ANGPTL2, ALDH3A1, MAMDC2, DNAH6, GSTA2, TIPARP, FAM13A, MAPKAPK2, KRT16, KIF21A, GREB1, DUSP2, CAT, MYO16, FYB1, DYRK3, CPM, ELFN2, HEY1, BLVRB, ITGA10, PLEKHG4, RASSF5, SLC11A1, ADSS1, RNF125, IER3, MREG, GLDC, ASIC1, MOCOS, FRAT2, PLB1, EEF1A2, CD93, SPTBN4, PTPN3, PLEKHO1, ARHGAP45, SIGLEC1, ITGB7, AOX1, HIP1, OLFM1, KCNB1, TMEM171, CPXM1, IL2RB, ACAA2, RASGEF1B, PARVG, IL1A, MMP10, WDR93, SLC5A3, EPPK1, PRR7, RARRES2, CD300A, AMIGO1, STRA6, ERBB3, GSTA1, VILL, EFHC2, CADM4, LOXL2, GRHL1, SLC16A11, GSTM1, LEF1, CARD10, RORC, FOLR1, ISLR2, M1AP, POU2F2, TECTA, CCDC30, PTGIR, LDB3, HMCN2, HPDL, FOXF2, NEK10, NID1, ARHGAP44, ALOXE3, MLPH, PITPNC1, ITGB2, LVRN, TSLP, PRTG, ICAM5, ABI3, FOXN1, ASGR1, PDK2, MMD, TMEM63C, LGALS8, ID2, ANKRD34A, FGD3, OBSCN, RPUSD3, PTGES, TMEM132A, GSTO2, MYO1F, TSPAN5, RAPGEF5, GCLC, OLR1, TCN1, S100A3, CXCL17, RAP1GAP, AQP5, PHOSPHO1, KCNAB3, GRK1, NCKAP1L, LRP4, LTA, RELT, TAFA5, PTPRE, FAIM2, NFATC2, MGST2, OIT3, PSCA, SLC40A1, SMOC1, SLC43A2, ELFN1, NRXN2, MAP3K20, ADAMTS7, PIK3R5, CSRNP1, BCAR3, MUSTN1, PRRX2, SMAD9, ADGRB2, SLC20A1, LHX6, EMILIN2, GALNT15, SORCS2, VWA1, SIX4, HR, NEURL3, SCG5, CBR3, AMPD3, CCL8, HSPA1L, ARL14EPL, IRS2, CCDC85A, TALDO1, PIK3R3, TREM2, TRIM63, SYN1, SQOR, SPIRE1, MITF, TSKU, XDH, ANGPT4, PLIN4, PRSS16, CLCA2, COL18A1, CCL24, KLF11, ATP8B4, GPRIN2, SLC22A5, HMGCS2, ATOH8, AOPEP, GSTA4, GPR157, ARC, GSDME, CACNG7, DHRS3, LRRC8D, TNS4, ADH1A, SHANK2, NECTIN1, LIPE, KRT83, DNMT3L, MYO5B, DPEP1, PSTPIP1, THEM6, EPHX2, GRHL2, ZXDA, PDK4, MRGPRD, CAMK2A, PLEKHG6, IL4R, CD33, ESD, ASB4, KLF5, SLC1A2, ALAS1, OSGIN1, PLA2G4A, LAMC2, KIFC2, WFDC3, TSPAN2, ANKRD66, SEPTIN4, SELP, A4GALT, NUDT13, GNAL, ANKRD55, ACSBG1, TMEM179, ORM2, ATP1A3, LTC4S, PDGFB, GJB4, B3GNT3, ATG9B, KANSL2, NPTXR, PPP1R12B, CFAP300, SLC48A1, THSD4, FBXO2, UPK3BL1, PIM1

Column: PTR-40-6154-s001.xlsx-Sheet1-Unnamed_129
Genes (462): SYCP1, CCDC122, DQX1, ANKLE1, ROCK1, PTN, SMARCA1, TRIQK, USP18, KIRREL3, PRSS23, CALCRL, TMED5, TUBB3, MVD, SORBS2, CYP51A1, CXCL10, KNL1, CASP8AP2, FDPS, ASPN, SLC7A5, AACS, GP1BB, INHBA, PDE1C, GRPR, PMVK, OSR1, NCAM1, MX1, ARF4, HOXD4, PCDH18, PWWP3B, ANKRD37, SIAH2, ODC1, NHSL1, PREX2, ASNS, OGN, CENPE, SC5D, RNF213, PSAT1, SELENOP, SLC9A9, ULBP1, VCAN, EEA1, TMEM17, FZD1, ESCO1, MVK, APOBR, STK40, IDI1, ADHFE1, RDH11, H2BC6, COL6A5, IFI44, TSPYL4, DDIT3, BNC1, TLCD3B, PKNOX2, NFE2L1, PRUNE2, STBD1, PLK2, CXCL12, CALML4, TM6SF2, ATF5, IFIT1, ALDH1L2, PLSCR2, ITGBL1, RND3, MIS18BP1, ACTA1, HMGCR, DHCR24, VGLL3, ACSS2, GLCE, FHL2, PDZK1IP1, CCDC62, PRR18, EGR1, ANKRD12, PPL, TM7SF2, APC2, LDHA, LGALS1, NOG, DUSP8, PHGDH, ALDH18A1, H2BC12, DPYSL3, PI16, MECOM, CDON, STARD4, GBP3, KLF12, KLF16, ABCA9, PRND, H2AC6, H2BC4, NPR3, CD248, ANXA6, KLF4, ERO1A, FGF21, CEP290, JAG1, RGS2, ACACA, RP2, PIK3C2A, CDKL2, BCL11B, P2RX3, TMTC3, LAMB3, KBTBD8, MERTK, KIF18A, TSGA10, POSTN, S100A10, CLN3, BTBD6, LSS, ESCO2, DACH2, TPR, AP1S2, HGF, MOB3A, CETN2, FABP5, PHF19, MBNL3, H3C2, TRAF3IP3, IRS1, FASN, STMN4, BOD1L1, NEXN, PPEF1, HSD17B7, H2BC9, GDAP1L1, TBC1D8B, GJC2, PCDHGA8, PSPH, LARS2, DDX60, INSIG1, FBLN5, GPC4, IL1RN, COL11A1, ATP1B2, MYL9, DLK1, CAPN6, MINDY2, HECTD2, TRDMT1, DHRS9, DBT, HK2, CYB5R1, LRP2BP, NCALD, F8, PCK2, EPB41L4B, YY2, REXO2, H1-4, GAS2, RAB39B, PLCB4, PHIP, PRR22, SCRN1, H2AC18, PSD4, OXCT1, DEPP1, APOD, ANK2, G2E3, LCAT, MFAP4, CTH, RIF1, KLHL28, TASOR2, CDKL5, ISM1, NREP, PGAP1, GALE, MTM1, PCDHA3, GYS1, PCDHGA6, SH3TC2, DPT, LAMA4, FANCL, SDSL, TNFAIP6, COMP, PCYT1B, TMEM86B, MSMO1, GGT7, DHCR7, ARHGAP5, FADS3, IL4I1, TUBA1A, SEPTIN7, P4HA2, SLC4A4, TRO, GPHA2, NFIB, HIC1, AARS1, GPCPD1, S100A4, TLR3, NSDHL, ADAMTS9, CIART, ETV5, LRIF1, RGS11, MMAB, PAPPA, H1-3, CCL20, TENM4, RTL1, CDKN2C, CBLN3, CENPF, DGKI, CLCN6, NPFF, MEGF9, PRELID2, SLC7A1, SMC2, SUB1, SMC4, NAALAD2, MTHFD2, FZD4, PRKG2, IZUMO4, LIPG, PLA1A, ANXA2, NPAS3, NUGGC, LDLR, ATP2A3, KIF20B, FAM135B, GPT2, H2BC8, SAMD9L, ZFP62, MTMR7, MAPT, ESF1, WFDC12, PPP1R1B, GCAT, DDI2, TAGLN, NUAK2, TFB1M, EFNB2, THRA, SEMA3C, IGF2, CPEB2, HIGD1A, PCDH19, TRIB3, DENND2D, APLN, CD38, ZNF292, SLC1A3, SLC16A4, ACLY, YARS1, ZFPM2, COL3A1, RERG, BRWD3, EFNA5, SGCD, PLAC8, CFAP210, SPP1, UTP14C, PCYT2, ARHGAP20, ZDHHC9, SLC1A5, SCD5, RORA, FHL1, ATRX, ADGRE5, SPATA1, FZD5, SPARCL1, ACSL3, HAUS3, COL28A1, ATF4, UBA6, MARCKS, OAS2, ACTA2, PDGFRL, GBP7, TARS1, NPY1R, PDK1, ELOVL6, KLF6, PID1, ERG28, NDRG1, MOSPD2, PCM1, MX2, PPARGC1A, LYPLAL1, CLDN19, GPR39, FAR1, ADCY1, GFRA1, OSTN, LCP1, FAM107A, ESR2, KYAT3, TNMD, DNAJC22, PAPPA2, H4C9, TUBB2B, MKI67, ACAT2, SP100, GPR88, TBXA2R, CCDC152, NFKBIE, ACTG2, STAT1, GBP6, WDR72, EPRS1, PLAC1, ARHGAP33, THBS1, TMEM120B, ITGA1, SQLE, MYL6, SMC6, GULP1, ADAMTS1, SELENOW, ADAMTS12, ABI3BP, CCDC88A, TRPV2, TRPV1, VCAM1, SPIB, UPK3B, XPNPEP2, LRRC17, RASSF4, H1-0, TGFBR3L, PRRG1, ARNT2, SULT1A1, CLU, CYP4B1, IFIT3, SOX9, TG, SESN2, ZBP1, FMOD, CHAC1, HMGCS1, NME1, TASOR, ERRFI1, DCHS2, S100A11, DCN, VIM, FDFT1, OMD, EGR2, ISG15, EMC2, FADS2, COL5A2, H3C14, SH3BGRL, DNAAF3, FAM162A, TNR, IGF1, H1-2, ECSCR, CMPK2, CDHR1, ANGPT1, NBEAL1, LURAP1L, MYO9A, STAT2, SLC7A7, LCORL, MAST1, E2F2, S100G, ADAMTS6, OXR1
